Paper: PMC12849312
Gene lists read by software from the paper's tables and supplementary files (Rummagene). Names were converted to human gene symbols, whatever the organism studied; row order is not kept.

Column: 12916_2026_Article_4636.nxml-Table_2-Rationale
Genes (25): ALK, AR, ATM, BAP1, BCL2, BRAF, BRCA1, CD274, CHEK2, CLDN6, EGFR, ERBB2, ESR1, EZH2, FGFR2, IDH1, KIT, KRAS, NECTIN4, NRAS, PIK3CA, ROS1, STAT5B, TBCE, TET2

Column: 12916_2026_4636_MOESM1_ESM.pdf-19-CDK4
Genes (28): AKT1, ALK, AR, ATM, BAP1, BRAF, BRCA1, BRCA2, CDKN2A, CHEK2, EGFR, ERBB2, ESR1, FGFR2, FGFR3, HRAS, IDH1, KIT, KRAS, MDM2, MET, NRAS, PIK3CA, PTEN, RAF1, ROS1, TET2, VHL

Column: 12916_2026_4636_MOESM1_ESM.pdf-19-Unnamed_0
Genes (8): BAP1, BRAF, ERBB2, FGFR2, IDH1, KRAS, NRAS, PIK3CA

Column: 12916_2026_4636_MOESM1_ESM.pdf-19-Unnamed_1
Genes (5): ALK, BRAF, EGFR, MET, ROS1

Column: 12916_2026_4636_MOESM1_ESM.pdf-20-JAK2
Genes (5): ARID1A, DLL3, EZH2, FGFR1, STAT5B
